Gene lists read by software from the paper's tables and supplementary files (Rummagene). Names were converted to human gene symbols, whatever the organism studied; row order is not kept.

Genes (297): CCDC88B, IVD, PHTF1, SNAPC4, PSMD5, LPP, PAFAH1B2, SYNGR1, MUC6, TCEA2, MFSD6, MTF1, ALDH2, TRIM46, BAD, MUC5AC, NCKIPSD, SMARCC2, METTL1, GATA3, NUPR2, AAMP, PMF1-BGLAP, ACTRT3, ECPAS, IP6K2, AVIL, ACOXL, MXD3, STAT3, RPL6, SYT8, DUSP8, THBS3, PRELID1, PLEKHM1, APOC1, ZGPAT, RPUSD2, SBNO2, CRYBB1, CLEC16A, SSBP4, XRN2, ERBB3, ZSWIM8, NKX2-3, ACSL6, ISYNA1, ICOS, SHE, ACSF3, CCT6A, ARNT, ATP6V0A2, ADAD1, ZNF652, CRIP3, TTC33, GPR137, STAT1, RGS14, AP4B1, PUS10, TMEM89, LYZ, IFNB1, TSPAN32, SMAD3, SLC2A3, CPSF3, RGS19, PHF20L1, ZKSCAN1, STX4, SMIM8, IL33R, RTEL1, IL2, PTPN22, MUC5B, MOB2, NKPD1, NCOA1, UBE2L3, DEXI, AFF1, CELSR3, MIEF1, FAM107A, CEP57L1, CTSS, ZNF365, TRMO, OLFML3, MLXIP, LRRC31, CCL21, PHKG1, PSPH, KLF10, MAPKAPK5, ARHGAP45, SETDB1, DENND1B, GART, PRKAA1, KRTCAP2, KPNB1, ARFRP1, RPL37, SLC25A44, PPP1R14B, IL12A, TOLLIP, PHRF1, ADCY3, PDXDC1, TICAM1, TREX1, ANTXR2, HORMAD2, MUC1, MAGI3, SUMF2, CXCR5, NICN1, TSFM, USP40, SLC16A3, HACD4, YEATS4, GOLPH3L, ZC2HC1A, MACIR, BRSK2, BRAP, PTPN2, PPIL4, EFNA1, YWHAQ, CACNA1S, GNG8, CCDC88C, TERT, MTMR3, SLC68A1, LKAAEAR1, CD28, ACAD10, CRHR1, TRAF1, CHD6, LRRK2, TMEM116, SLFNL1, ACTL6B, BACH2, P4HA2, STAT4, ZNF831, HIPK1, MYNN, MAPT, IFITM2, DNLZ, PHF19, CUX2, KRTAP5-5, TRAPPC6A, ANP32B, MTX1, PRDX5, GMEB2, CD226, ASCC2, CERS2, BCL2L15, ARL17A, ADAM15, OPRL1, LRRC37A2, CUL2, PLCB3, IL18R1, SLC25A42, TNPO3, APOE, STH, ADAM17, AKAP11, NR1H2, KRTAP5-3, ZNF639, ADO, CENPO, RSBN1, GAPVD1, TULP1, HORMAD1, RPL3, C12orf42, CXCR2, C1orf141, ZNF292, SPATA13, PEX13, DYNLT5, C10orf62, NTAN1, SAG, TNFRSF6B, MANEAL, MIER1, NOL4L, C1QTNF6, CAVIN1, TSHR, ZSCAN21, TMEM71, SH2B3, LRRC34, FUT2, CD40, VEGFC, PMF1, TMEM161A, ARL17B, NKD1, RTKN2, CHCHD2, PHETA1, TCTN2, IL5, NUCB2, CD6, PCOLCE, IL21, ETS1, RPS6KA4, RMI2, IL12B, GJB7, S1PR5, C11orf21, SPPL2C, IL7, CABP7, CD101, ARHGAP27, ATG16L1, RASSF7, PKIG, ENSA, ARL14, TNFRSF1A, RGP1, WNT3, LRRIQ4, PKIA, TNFSF15, BCL2L11, CREM, LIME1, IL6R, STMN3, BLOC1S3, ANKRD55, ATXN2, IAH1, RPH3A, MUC19, VKORC1, CCR6, SESN1, KCNJ11, INPP5B, LMAN2, MECOM, DNMT3A, BCL9L, HELZ2, EGR2, KANSL1, MEGF9, DDX6, CRB1, SLC35D1, RNF215, SLC26A6, SLC2A4RG, LSP1, CDHR5, MARK4, NSF, MACROD1, INPP5D
Column: 10238_2025_1836_MOESM1_ESM.xlsx-Sheet6-Table_S6_MAGMA_gene_analysis_FDR_0_05

Genes (300): AP4B1, WNT3, P4HA2, ATP6V0A2, CCL21, AAMP, EFNA1, PHETA1, ADAM15, C1orf141, ACSL6, ETS1, MAPKAPK5, TRAF1, KRTAP5-3, PRDX5, SLC16A3, OLFML3, CCT6A, DUSP8, CREM, MXD3, TRIM46, RPS6KA4, BCL9L, SLC25A42, CELSR3, CABP7, ACTL6B, GPR137, PHF20L1, MECOM, ARL17A, KLF10, ARHGAP27, PHF19, PAFAH1B2, TERT, LYZ, ACOXL, CD226, TCEA2, PUS10, ZSCAN21, GJB7, TNFSF15, VKORC1, MACROD1, LIME1, C1QTNF6, MUC1, SH2B3, SUMF2, TMEM116, PCOLCE, MACIR, FUT2, MANEAL, NSF, MOB2, IL18R1, SLC2A4RG, CCR6, MTX1, MUC5AC, RSBN1, CD28, PTPN22, SETDB1, TRMO, C12orf42, IL2, SHE, NUCB2, THBS3, IP6K2, CACNA1S, IL21, SPPL2C, PMF1-BGLAP, ACAD10, RGS14, SAG, TSFM, PRELID1, MEGF9, BRSK2, FAM107A, ZGPAT, ACSF3, HACD4, MICOS10-NBL1, CD101, LRRC31, IL33R, RPL6, NR1H2, NUPR2, ARL14, PKIG, RPL37, STAT1, SLC26A6, SMIM8, TNPO3, LMAN2, AVIL, CRHR1, ERBB3, ADAM17, TULP1, SPATA13, APOE, CXCR5, MUC6, RGP1, IL6R, GART, NKPD1, PKIA, RPUSD2, NICN1, CRYBB1, SBNO2, SLC35D1, NOL4L, TNFRSF1A, LRRC34, ATG16L1, NCOA1, S1PR5, TICAM1, CERS2, PSPH, MTF1, CDHR5, SNAPC4, UBE2L3, KRTCAP2, ISYNA1, ZKSCAN1, TSHR, SMARCC2, INPP5B, MUC5B, TRAPPC6A, EGR2, MFSD6, PTPN2, KANSL1, DNLZ, ZNF831, DNMT3A, PRKAA1, STAT3, ARNT, GOLPH3L, MUC19, DENND1B, RTKN2, SYT8, GAPVD1, CEP57L1, BCL2L15, HELZ2, RGS19, LKAAEAR1, IFNB1, HIPK1, LPP, AFF1, MYNN, TMEM89, XRN2, MTMR3, CRB1, ZNF639, PHRF1, CCDC88C, CAVIN1, GNG8, CD40, ICOS, RPH3A, TREX1, RMI2, DEXI, IL12A, KPNB1, YEATS4, CUL2, BRAP, ARFRP1, SESN1, ZNF292, ZC2HC1A, SLC25A44, MIEF1, NCKIPSD, CPSF3, CHD6, SSTR3, SLC2A3, CHCHD2, IVD, CXCR2, ADCY3, MAGI3, DYNLT5, CUX2, BAD, PHKG1, PPIL4, STX4, ANTXR2, ASCC2, CTSS, ATXN2, ADO, ANKRD55, TOLLIP, ADAD1, TNFRSF6B, SLFNL1, RPL3, MIER1, GATA3, ANP32B, TCTN2, RTEL1, DDX6, AKAP11, PDXDC1, SYNGR1, ENSA, ECPAS, PLEKHM1, USP40, TSPAN32, HORMAD1, KRTAP5-5, PSMD5, ARHGAP45, SMAD3, PLCB3, SLC68A1, VEGFC, PPP1R14B, TTC33, CRIP3, INPP5D, RASSF7, ZNF652, MLXIP, BACH2, PEX13, PHTF1, ZSWIM8, STAT4, ACTRT3, MARK4, STMN3, CD6, OPRL1, IAH1, C10orf62, APOC1, KCNJ11, PMF1, LRRIQ4, STH, IFITM2, GMEB2, SSBP4, CCDC88B, CLEC16A, ARL17B, IL5, CENPO, IL7, NKX2-3, C11orf21, RNF215, LRRC37A2, LSP1, HSPB9, TMEM161A, YWHAQ, MAPT, ZNF365, NKD1, HORMAD2, BCL2L11, ALDH2, NTAN1, IL12B, METTL1, BLOC1S3, TMEM71, LRRK2
Column: 10238_2025_1836_MOESM1_ESM.xlsx-Sheet6-Unnamed_9

Genes (80): ARL17B, SMAD3, DCLRE1B, ACSF3, RGS19, TERT, ADAM15, PLEKHM1, MAGI3, TNPO3, RGS14, NSF, NUPR2, LRRC34, CCDC88B, CRHR1, BAD, CUX2, LRRC31, MUC19, KRTAP5-3, BACH2, ATXN2, PHETA1, MTMR3, CRB1, IL12B, MUC1, KRTCAP2, KANSL1, CD28, PTPN2, SBNO2, TNFRSF6B, CCL21, PLCB3, STH, STAT3, MUC6, MXD3, TRIM46, IL12A, MAPT, LRRK2, HELZ2, ICOS, THBS3, RMI2, GPR137, SAG, CD6, ZC2HC1A, RPL6, BCL9L, DENND1B, RPS6KA4, RTKN2, PKIA, COG6, MTX1, MACIR, TRAF1, TOLLIP, ARHGAP27, GMEB2, CXCR5, MYNN, PRDX5, WNT3, IRF5, SH2B3, MUC5AC, ACTRT3, LRRIQ4, HORMAD2, MANEAL, SPPL2C, BRSK2, AP4B1, LSP1
Column: 10238_2025_1836_MOESM1_ESM.xlsx-Sheet9-Table_S9_Overview_of_pleiotropic_genes_for_the_autoimmune_disorders_and_ILD; 10238_2025_1836_MOESM1_ESM.xlsx-Sheet9-Unnamed_1

Paper: PMC12391177
